Paper: PMC4013656
Source: Rummagene, which extracts columns of genes from supplementary tables. Genes are given as human symbols even where the study used another organism, and not in the table's order.

Column: ijms-15-06703.nxml--Gene_and_rs_No
Genes (11): XRCC4, ABCB1, XRCC1, ERCC1, BRCA1, MGMT, WRN, XRCC3, XPC, OGG1, RAD51
